Paper: PMC12370554
Source: Rummagene, which extracts columns of genes from supplementary tables. Genes are given as human symbols even where the study used another organism, and not in the table's order.

Column: 12020_2025_4302_MOESM1_ESM.docx-2-Proteins_significantly_different_between_the_respective_study_groups_n_56
Genes (55): ST6GAL1, CDHR5, GHRL, LGALS3, F9, IGFBP1, SNAP23, REN, ITIH3, TCN2, AZU1, HSPB1, APLP1, CRTAC1, CNTN1, MMP7, MET, CCL18, CA13, CA4, CRHR1, CD14, DPP4, REG1A, LCN2, CEBPB, ACAN, DPP7, SPON2, CCL5, ANGPTL1, CEACAM8, CHL1, SERPINB5, PAM, COMP, EPHX2, ANG, CA5A, ENPP2, ITGB2, APOM, LTBP2, LILRB5, MSTN, REG3A, KIT, TSPAN1, LACTB2, IL33R, DUOX2, NPPB, GPNMB, DKK3, FUCA1
